Paper: PMC4987736
Gene lists read by software from the paper's tables and supplementary files (Rummagene). Names were converted to human gene symbols, whatever the organism studied; row order is not kept.

Column: cdd20163x3.xls-LMP7_Genes-Protein_Ubiquitination_Pathway_Ingenuity_326; cdd20163x2.xls-LMP7_Genes-Protein_Ubiquitination_Pathway_Ingenuity_326
Caption: Click here for additional data file
Genes (10): SKP2, PSMB9, TAP1, DNAJC15, DNAJB4, DNAJA1, HSPA1L, UBE2V2, PSMB8, FZR1

Column: cdd20163x3.xls-LMP7_Genes-IL4_signaling_Ingenuity_53; cdd20163x2.xls-LMP7_Genes-IL4_signaling_Ingenuity_53
Caption: Click here for additional data file
Genes (7): NFATC2, HLA-DRB5, HLA-DQA1, HMGA1, HLA-DMB, HLA-DQB1, SYNJ2

Column: cdd20163x3.xls-LMP7_Genes-Protein_Symbol; cdd20163x2.xls-LMP7_Genes-Protein_Symbol
Caption: Click here for additional data file
Genes (848): ALG14, BCL2L12, DAPK3, HLA-DMB, UROS, SLC7A11, STAT4, OR12D3, CDPF1, KIF4A, NFIC, FLOT1, TNNT1, NQO2, MLST8, IRF2BPL, P2RY1, RAB25, EFCAB14, H2BC11, PLCH2, LIPT2, TCP11X2, TAP1, CDKL2, ZBTB43, SHISA5, GPC1, HMGA1, SCMH1, G6PC2, PI4KA, ORC6, ITGA6, AGRN, ASB13, CNIH1, ARHGAP26, MIP, SPOCK1, CCDC38, COL4A4, FIRRM, CBX2, RASSF10, METTL27, POLDIP2, TIPE3, FAM3A, ZBTB24, C9orf85, TOMM6, FLRT2, IBA57, GJC3, LRP8, ABCC5, DMTN, METTL13, SH3YL1, NEK6, KLHDC4, AKAP4, DEFB113, CD163, CARMIL1, PHF6, DRD4, OR52W1, COL6A2, DMWD, PCLO, IFI16, METTL21C, ANKH, IQSEC2, KLHL23, SH3BP1, TERT, ACYP1, NTM, PRKCZ, PDCL2, OOEP, CLDN1, CHST15, GSG1, KMT5A, GTSF1L, GBP4, HLA-DQB1, PDE4A, GLIPR2, EPHA5, APLF, MEF2C, KLK3, CXCL14, MOS, NUDT11, UBA1, CFH, CCDC92, PSMB8, SCGB3A1, ZIC2, FIGN, PACS2, CIAO3, ZSCAN2, ZDHHC23, PDE9A, CHRNA6, TSHR, MMP13, CPSF6, PQBP1, MAPK10, SLC17A5, UTF1, SCPEP1, EPHA1, TTC3, CALCB, ALAS1, IGF2BP3, ARMC9, ATP6V0D1, MGST2, PUM2, TXNDC9, MAST2, CCDC88A, SPATA32, EBF2, TJAP1, ISX, ZFP36L1, MAB21L2, CMBL, TNFRSF18, GPR63, PPIE, KIF3C, OR5K3, LIPG, LZTS3, POGLUT2, VSX1, RAMP3, SEPTIN5, SYNJ2, OR10J1, SERTAD4, CSRP1, CDCA7, CD28, TECRL, CHTF18, CBFA2T3, AHCYL1, LRRIQ4, HOOK1, LZTS2, PSORS1C2, ABCB9, C5AR2, JAM2, MAP9, RAPGEF1, OR5D16, SPRED2, PKD1L2, TTC36, TUBGCP3, FHIT, CXCL16, CEP112, KDELR3, ITGB4, MCOLN3, LRRC49, GARNL3, POLH, ZNF239, ZNF846, PROCR, KDM6A, CITED4, ELP3, TRUB2, MTCL3, ZNF277, IFRD1, HTR1F, TERF2IP, FKBP10, C1QB, UTS2, GPATCH4, GABRG2, ADA, ARPC1A, MTMR14, IL20, TMED3, C3, NEFL, RPL30, SCNN1B, OTX2, DEPDC1, GSDME, SLC12A3, FMO4, PSMB9, NLRP3, TMEM203, SRXN1, ABLIM1, CYB5R2, WNT7B, SLC7A8, HCRTR1, SPRED3, POU2F1, TFAP2B, COL13A1, POU1F1, OR52E4, GSTA5, LIF, TGM5, PF4, UGT3A1, KIF5C, UBL4B, MAG, CELF2, CBLB, CLEC4C, PDZRN3, AEBP2, ITGAD, SLC51B, CDK5RAP1, COX10, CFLAR, CLPSL2, FSTL1, CNNM3, GEMIN4, KLF12, DDAH1, IL4I1, ZFP64, OR8D4, ATOH1, UBTF, TAAR8, FTSJ1, SLC40A1, AMD1, QRFPR, ZNF175, GP5, ANKLE2, DHX40, GBP2, C1QC, IGFBP4, CREM, MAOA, ABCA9, C22orf23, GDI2, SMC3, RHBDF2, SEPTIN6, GEM, REG1B, SERPINA1, AKNA, FANCL, PRDX6, RGS6, XPA, YIPF4, MKLN1, PTPRS, AHSG, METTL8, SLC49A3, ABCG5, ABHD17A, SMYD3, ZW10, TRIB3, MCMBP, NANP, DDIT3, FOXD4, PHLDA3, SAC3D1, ANK3, ENO3, CCDC120, COMP, POU3F4, IL36R, LIPH, CHRM3, DNAJB4, ACCS, TERF2, UBE2V2, CD86, BMP15, OR52E2, FAM114A2, SEMA4F, MMP15, CD93, FOXN4, STXBP1, CEMIP2, NHLRC4, NHERF2, NLRP5, CXCR2, OR10G9, TAB1, TMCO6, OR4C11, SLC2A8, HACD1, ST3GAL5, SS18, CSNK1D, COL25A1, SEZ6L2, COX6A2, RGL1, AKAP1, TPGS2, HSPG2, MAT2B, ELAVL2, CD300LG, SMPD1, FGL2, FAM117A, DUSP10, LDHD, MED13L, FABP5, CD320, CCM2L, TTPA, ARNT2, PDPN, SYT15, LRTOMT, SEZ6, ATF4, GDF9, DDX4, GLO1, MARCO, SYNE1, NEUROD6, CCN4, SKIL, DMRTC2, DAP, INSIG1, SPATA16, KNOP1, BCL2L11, NRN1L, GPAT4, HKDC1, B3GAT3, CLCA1, SLC16A14, GABRB3, BRICD5, CD83, SEPTIN3, CXCL12, SERPINF1, HLA-A, DNAH2, MYBPHL, SLC35G6, ZNF654, KCNC4, ATG2B, FAM131A, OSBPL3, ZNRF1, XKR9, GANC, PDLIM2, CCND1, APOE, SLC12A5, EGFR, LDOC1, TES, GFRA2, ZMYM3, ERO1B, ZNF48, TIMM21, ZNF189, GADD45G, GRIN1, FBXW8, ADCY4, OR7G3, FAM181B, DOK4, TRMT11, HLA-DQA1, FNDC3A, NFATC2, IL18R1, MAFB, OIT3, SVIL, ATAD3A, DNAAF6, BHLHA9, ZBTB17, B4GALT4, INSM2, ADAMTS12, ENTPD5, CD74, NALCN, FGD6, KIF22, LLGL1, AIF1, LY86, CAPZB, IL7R, MEGF9, TPH1, SEMA3F, FZR1, PCYOX1L, BLM, IL31RA, EFHD2, TLE6, TIGD5, TSEN54, ZBTB18, EMP1, LCN8, ESD, METTL1, HSPH1, CALR3, STX18, CHGA, OR6C6, DNASE1, GDNF, CST11, CTSO, RAB11FIP3, UCK2, AMER1, SCGB1A1, CLCNKB, OTC, HOXA3, HEPH, ACOT11, PCDH7, DNAH5, NXNL1, TRIM46, INSL6, SPATA20, CH25H, KRT18, FOXQ1, ZC3HC1, FOXD3, ZBED3, PCDH8, EPOR, KLHL14, ENPP6, RHEBL1, BRAT1, SUV39H2, FAHD2B, RBM38, WDR4, NALF1, ADAT1, EAF1, ABT1, MAMDC2, RDH13, LCN2, FPGS, EREG, CYB561A3, MEOX1, TXNL4B, BMX, H2BC18, KICS2, NAA35, S100A8, LPIN1, OR12D2, CTSA, LRCH1, KIAA0753, THBD, OAS1, MBD4, PARP14, HABP4, TMCC2, PALB2, MCC, MIMS2, TAAR2, ARL14EPL, HEATR9, FRMPD4, SIRAL1, CD80, RIPK1, COQ8A, XKR4, NCF4, SPON1, SETD6, PMP22, INPP5B, OAZ3, FGF12, LSAMP, POMGNT2, COMMD5, INHBA, TMEM239, HOXB13, MFNG, GCM2, CCDC160, DNAJC15, ADGRG1, DAP3, CPB2, PPP1R11, RRAGD, ZBP1, PLCG1, MCM10, PLA2G7, SPAG11B, FCGR3A, GTF2A1L, KDM3A, ABCC9, TUBE1, CYP2U1, C5AR1, CTTN, AZIN2, CASP4, IGSF5, MAP1B, MAP2K7, DORIP1, LAT2, MAL, F11R, CSF2RB, URGCP, ASPH, LIN7B, PLXNC1, TNFRSF13B, ZNF226, MEDAG, MINK1, SKP2, ADAMTS2, MRPS10, RASSF2, OPN5, SERHL2, ASAH1, PNPLA6, ACTL6B, CDCA8, WDR19, C14orf119, PEX6, HEBP1, NKX3-1, OR10AG1, EFCAB5, AKAP10, GPR34, CAMK4, WFDC2, GNMT, TCF12, GPANK1, GADD45A, MATN2, GAD1, PRDX2, LTF, PRKG1, FCRLA, ZNF608, NLRC3, CYP4F2, CXCR1, DIDO1, CCT8L2, ADGRL3, SIDT2, SMARCD1, IL18BP, RAB3IL1, CFB, CIRSR, SDC1, NF2, SLITRK6, RGS7BP, F7, EXOSC2, PRR15L, USB1, DIP2B, RAD9A, GSTA3, CA13, LMX1A, DELE1, KIF24, EARS2, SYBU, CCR5, TCAF1, PTPN18, PAX9, AHNAK2, CNTFR, TMEM176B, TRPM1, DUSP1, HSPA1L, NLRP4, CHRAC1, MAK16, LAMA4, GRHPR, FCER1G, KIF27, CYFIP2, SLTM, ACSL3, SMIM8, SENP5, ACAD8, LRP1, NIPSNAP3A, PLAAT1, LPAR1, HLA-DRB5, AP4M1, GIMAP6, CCDC60, LSM6, ZNF182, PPM1L, GALNT10, NHLH1, CDKN1B, INSYN2B, SHROOM3, MMADHC, FZD1, VPS37A, POLR3H, MIEF1, GZMH, MAPT, MC5R, SLCO4A1, IL17D, LRRC8A, PRTN3, STAG1, CKAP2L, AIM2, ZFP92, UPK3A, KCNU1, CLDN14, SLC25A14, IL1B, FDPS, TBX4, GPA33, ABCB6, RIDA, SLC7A2, MBIP, NRG3, DRD5, DNMT3A, SPATA46, CNTNAP2, TBC1D7, FAM194C, ZNF778, ACTB, JKAMP, BSND, NKAPL, TMEM63C, KRT79, PRDM8, EPN2, CNTN4, ZHX3, SRR, ZNF76, PTGS1, LPCAT2, MDGA2, OR5V1, FOXA2, DDO, RPAP2, ASIC3, TMOD4, ULK2, EMILIN2, WDR6, F10, HEATR3, TMEM218, TIA1, MGST3, SLK, AMPH, PMP2, CTPS2, RANBP3L, POU6F1, CLEC10A, NLRP2, CLEC4E, TXNIP, C3AR1, RGCC, EPB41L5, CCDC7, FUNDC2, GAL3ST2, CDC7, KCNJ15, AKR1B10, ETAA1, CLEC3A, RSPH6A, GK5, DSG1, TAMALIN, ZNF592, TRMT9B, DNAJA1, HHATL, SRARP, EXOSC9, SLC3A2, TIMMDC1, SLCO2B1, COLEC10, CYP51A1, CFP, DHRSX, NDC1, SETX, SLFN13, PKP2, CIBAR1, CSTA, OR4D10, CALHM6, PPEF2, PCGF3, CCDC136, KRT222, MMAB, CERS4, TMEM150B, ADAM20, PRKCB, SPMAP2L, NCAPD2, ASNS, HIGD1A, DCLK3, SMOX, OR52N1, H2AC15, AZIN1, QPCT, CCL5, EVC, CACNA1H, GCLM, LDHC, HNRNPR, TTR, PTPN22, REEP2, PTF1A, BCL2L10, TMEM220, CDKN1A, NTPCR, HDHD5, AHCTF1, RORA, SS18L1, RADX, IL15, ME2
